Gene lists read by software from the paper's tables and supplementary files (Rummagene). Names were converted to human gene symbols, whatever the organism studied; row order is not kept.

Genes (21): ATF4, BORA, CDC25A, CLSPN, CTNNB1, DLG1, EPOR, FANCM, FGD1, GHR, IFNAR1, NFKB1, NFKBIE, PDCD4, PLK4, PRLR, SGTA, SP1, UHRF1, USP37, YAP1
Column: 41588_2025_2496_MOESM4_ESM.xlsx-Supplementary_Table_4-Protein_Name

Paper: PMC12900645
